Paper: PMC7204005
Source: Rummagene, which extracts columns of genes from supplementary tables. Genes are given as human symbols even where the study used another organism, and not in the table's order.

Column: fgene-11-00367.nxml--Unnamed_0
Caption: five most relevant target genes regulated by miRNA-126 and miRNA-28-3p, respectively, are shown in **Table 2**  The primers for the top five most relevant target genes regulated by miRNA-126 and miRNA-28-3p, respectivelyVEGFASPRED1PIK3R2PARP16SLC7A5IGF1IGF2RMAP2K3MAPK1RAF1
Genes (10): IGF1, IGF2R, MAP2K3, MAPK1, PARP16, PIK3R2, RAF1, SLC7A5, SPRED1, VEGFA
